Paper: PMC11959780
Source: Rummagene, which extracts columns of genes from supplementary tables. Genes are given as human symbols even where the study used another organism, and not in the table's order.

Column: 13075_2025_3546_MOESM1_ESM.docx-1-Cytokine; 13075_2025_3546_MOESM1_ESM.docx-2-Cytokine_pg_ml
Genes (5): IL17A, IL4, IL1B, IL6, IL10
